Paper: PMC7878084
Gene lists read by software from the paper's tables and supplementary files (Rummagene). Names were converted to human gene symbols, whatever the organism studied; row order is not kept.

Column: OMCL2021-8658314.nxml--Gene
Caption: independent experiments were performed. The primer sequences designed for qRT-PCR analysis are listed in **Table 1**  Oligomeric nucleotide primer sequence of qRT-PCRiNOSCOX-2IL-6TNF-αSOD2GSTP1NQO1GCLCGCLMGAPDH
Genes (8): GSTP1, GCLM, IL6, SOD2, GCLC, PTGS2, GAPDH, NQO1
